Source: Rummagene, which extracts columns of genes from supplementary tables. Genes are given as human symbols even where the study used another organism, and not in the table's order.

Genes (5): GAPDH, IL6, MMP3, MMP1, ADAMTS4
Column: 40634_2017_Article_86.nxml--Gene
Caption: the pain, loss of function experienced by patients, and synovial membrane cytokine levels (Table **4**)  Correlations between hip pain, function, and cytokine levelsTNFαIL1βIL6ADAMTS4MMP1MMP3

Paper: PMC5397395
